Paper: PMC6459676
Gene lists read by software from the paper's tables and supplementary files (Rummagene). Names were converted to human gene symbols, whatever the organism studied; row order is not kept.

Column: elife-38986-fig3-data1.xlsx-tonEBP_Targets-Unnamed_0
Caption: lists were associated with oxygen-dependent mitochondrial metabolism (e.g., ‘MOOTHA_MITOCHONDRIA’ ‘HALLMARK_ OXIDATIVE_PHOSPHORYLATION’) (Figure 3C and **Figure 3—source data 1**)  RNA (including miRNA) Sequencing Results
Genes (7): AKR1B1, AQP2, HSPA1A, NFAT5, SLC5A3, SLC6A12, SLC6A6

Column: elife-38986-fig3-data1.xlsx-mtDNA_Dysfunction_Genes-V1
Genes (34): ABAT, DGUOK, DNA2, ESRRA, ESRRB, FBXL4, FEN1, GABPA, GABPB1, GABPB2, LRPPRC, MFN2, MGME1, MPV17, NRF1, OPA1, POLG, POLG2, PPARGC1A, PPARGC1B, PRIMPOL, RNASEH1, RRM2B, SSBP1, SUCLA2, SUCLG1, TFAM, TFB1M, TFB2M, TK2, TOP2B, TWNK, TYMP, YY1
